Paper: PMC8895857
Gene lists read by software from the paper's tables and supplementary files (Rummagene). Names were converted to human gene symbols, whatever the organism studied; row order is not kept.

Column: 13039_2022_587_MOESM2_ESM.xlsx-Table-2-Supplemental_Table_1_Summary_of_protein_coding_genes_within_the_1_2_Mb_in_chromosome_3q27_1
Caption: microarray findings of these ten cases, we mapped the SRO to a size of 1.**2**  Additional file 2: Table S1. Summary of protein coding genes within the 1.2 Mb in chromosome 3q27.1 (XLSX 13 KB)
Genes (26): ABCC5, ABCF3, ALG3, AP2M1, CAMK2N2, CHRD, CLCN2, DVL3, ECE2, EIF2B5, EIF4G1, EPHB3, FAM131A, HTR3C, HTR3D, HTR3E, KLHL24, KLHL6, MAGEF1, MAP6D1, PARL, POLR2H, PSMD2, THPO, VWA5B2, YEATS2
